Paper: PMC12638805
Source: Rummagene, which extracts columns of genes from supplementary tables. Genes are given as human symbols even where the study used another organism, and not in the table's order.

Column: 41525_2025_532_MOESM1_ESM.pdf-91-Gene
Genes (24): PHACTR1 SLC22A3 ADAMTS7 GLIS3 APOC1 LIPA ABCG8 G6PC2 LPL FLT1 ADTRP PLPP3 KCNK5 AMT CNNM2 GCKR ADCY5 SMAD3 CDKAL1 ATP2B1 FURIN FADS1 COL4A2 ZC3HC1

Column: 41525_2025_532_MOESM1_ESM.pdf-92-PLUT
Genes (21): KCNQ1 ADCY5 LPL LIPC G6PC2 SLC2A2 TCF7L2 ABCA1 FADS2 YKT6 APOB TSPYL6 SLC30A8 APOE APOA5 CPS1 PCIF1 CETP COBLL1 AFF1 LCT

Column: 41525_2025_532_MOESM1_ESM.pdf-93-DNAH12
Genes (22): MARCHF8 SLC39A8 TTC39B SLC17A2 CHLSN TRPS1 DNAJC13 ABO LINGO2 RBM6 GSK3B ABCA1 STAB1 GIMAP7 BAZ1B TNXB KIF9 BLTP3A GPR146 ATG7 ERLIN1 LPL

Column: 41525_2025_532_MOESM1_ESM.pdf-94-GPAM
Genes (27): FADS1 R3HDM2 PDXDC1 PGS1 CMIP PCNX3 F2 ZC3H12C LIPC EDC4 MTCH2 APOC3 HSPA12A TIRAP NR1H3 SBNO1 FUT8 FTO HNF1A BUD13 SLC67A1 SH2B3 PSKH1 SIK3 SCARB1 LIPG PHC1

Column: 41525_2025_532_MOESM1_ESM.pdf-95-PMAIP1_MC4R
Genes (31): DOCK6 GALNT2 ZNRF3 CELSR2 LPA ABCA1 ANXA9 TOMM40 SEC14L4 DNM3 ABCG8 INSR PABPC4 APOB CERS2 SPC24 FPR3 ZC3H4 UBE2L3 METTL25B RSPH6A LILRB5 PLA2G6 CLEC4M PEPD HNF4A LDLR HMGCR APOE MTF2 BCAM

Column: 41525_2025_532_MOESM1_ESM.pdf-97-NAT2_PSD3
Genes (27): SCARB1 PGS1 JMJD1C FAM24B TRPS1 ABO PMFBP1 SH2B3 ST3GAL4 ABCA6 RAB21 FADS1 PHC1 DLG4 BUD13 BRCA2 CETP VLDLR APOH NYNRIN JAK2 TIRAP ABCA1 HNF1A UNK SPTY2D1 GPAM

Column: 41525_2025_532_MOESM1_ESM.pdf-98-LIPG
Genes (29): PLEKHA1 IGF2BP2 SLC30A8 LDLR WFS1 BCAM APOC1 TOM1 FBLN1 ZGPAT GCKR FUT2 PPARG CDKAL1 TCEA2 THADA HMG20A ADCY5 TCF7L2 TOMM40 JAZF1 HNF4A CELSR2 PPARA RASIP1 MTMR3 KCNQ1 FTO TM6SF2

Column: 41525_2025_532_MOESM1_ESM.pdf-100-CSNK1G3
Genes (24): VLDLR TIMD4 SLC22A1 CHLSN GPAM ABCA1 TNXB ERLIN1 SLC22A3 VARS1 SPTY2D1 TTC39B FAM24B TRPS1 DNAH11 JAK2 PSORS1C1 MTCH2 MARCHF8 MYLIP LPA GPR146 ABO NPC1L1

Column: 41525_2025_532_MOESM1_ESM.pdf-101-SPTY2D1
Genes (31): RCN3 PMFBP1 FADS1 CETP UNK HNF1A BCAM LIPG FUT2 TM6SF2 ST3GAL4 BRCA2 LDLR MPV17L2 PGS1 RASIP1 NYNRIN ABCA6 EDC4 APOH PHC1 BUD13 SIK3 SCARB1 SH2B3 RPS11 PROX2 TOMM40 LIPC PSKH1 DLG4

Column: 41525_2025_532_MOESM1_ESM.pdf-102-LINC01722_SPTLC3
Genes (26): TOM1 UBE2L3 ASAP3 DOK7 BUD13 HGFAC PCIF1 PPARA LPL PABPC4 HNF4A GTF3C2 DOCK7 STK36 STAB1 GALNT2 ABCG8 GCKR DNAH12 RNF215 COBLL1 APOB APOA5 SEC14L4 DNM3 APOE

Column: 41525_2025_532_MOESM1_ESM.pdf-103-AFF1
Genes (19): CTSB FNIP1 IRAG1 FGB GPR85 AKR1C4 MET LPL GPAM MCU FADS1 PSORS1C1 BAZ1B JMJD1C ABCA1 TIMD4 SLC39A8 SLC22A1 SLC22A3

Column: 41525_2025_532_MOESM1_ESM.pdf-104-FADS1
Genes (27): APOE APOC3 TCEA2 R3HDM2 BPTF PEMT SIK3 RPS11 SLCO1B1 PEPD BCAM PLA2G6 PGS1 FUT2 TM6SF2 CMIP BAHD1 LIPC FTO RASIP1 CETP TOMM40 APOH PDXDC1 INSR PCNX3 APOA5

Column: 41525_2025_532_MOESM1_ESM.pdf-106-LINC02056
Genes (11): ARHGAP22 HUS1B TENM2 AMPD3 EXOC2 GPC5 GCKR TAF3 SNTG2 SMARCA2 EDIL3

Column: 41525_2025_532_MOESM1_ESM.pdf-107-EXOC2
Genes (7): BUD13 PLCE1 EXOC2 PEBP4 FAM20C CARMIL1 LPL

Column: 41525_2025_532_MOESM1_ESM.pdf-108-BUD13
Genes (11): ZPR1 APOC3 APOA5 VWA8 PTPRB ABCA1 UNC13C NLRP2 APOA4 BUD13 PCNT
